Paper: PMC7212295 (part 1 of 11)
Source: Rummagene, which extracts columns of genes from supplementary tables. Genes are given as human symbols even where the study used another organism, and not in the table's order.

Column: 9426204.f3.docx-0-Gene_Symbol
Caption: Supplementary Table 8: abundance of miRNAs and other small RNAs  Click here for additional data file
Genes (48): BMP2, CXCR4, IL17A, CCL23, CCL17, IL1RN, CD70, CCL11, CCR3, CCR4, IL12RB1, IL15RA, CCR6, CXCR1, AIMP1, CXCL11, CD40LG, CCL20, CCL5, CCL2, CXCL6, IL15, IL17F, CX3CR1, IL12RB2, CXCL13, CCL1, IL10RB, CCR1, IL16, CSF2, IFNA2, CX3CL1, IL10RA, IL13, IFNG, IL1R2, IL1R1, CCL13, IL1B, IL12B, CXCL9, CSF1, IL1A, CXCL12, CCR8, FASLG, IL11RA

Column: 9426204.f3.docx-0-Gene_Symbol_1
Caption: Supplementary Table 8: abundance of miRNAs and other small RNAs  Click here for additional data file
Genes (39): IL9R, TNFSF11, IL9, CCL26, IL2RB, TNFRSF11B, TNFSF14, TNF, IL7, VEGFA, PF4, IL20, IL3, IL6, TNFSF10, NAMPT, IL4, GAPDH, CXCL8, IL2RA, ACTB, IL6R, IL5RA, B2M, TNFSF13B, OSM, IL2RG, MIF, IL13RA2, CXCR2, SPP1, TNFSF4, LTA, XCL1, IL5, RPL13A, IL2, IL21, CCL7

Column: 9426204.f15.xlsx-A_mml-miR-16-2-3p-mRNAs_Evaluated; 9426204.f15.xlsx-B_mml-miR-204-5p-mRNAs_Evaluated; 9426204.f15.xlsx-C_mml-miR-133d-3p-mRNAs_Evaluated; 9426204.f15.xlsx-D_mml-miR-1262-5p-mRNAs_Evaluated; 9426204.f15.xlsx-E_mml-miR-146b-5p-mRNAs_Evaluated
Caption: Supplementary Table 6: results of small RNA differential expression analysis between groups without the outlier animal (n = 9)  Click here for additional data file
Genes (87): CCR3, IL9R, MIF, CD36, PF4, IL12B, IL12RB1, IL10RA, CCL23, IL12RB2, IL11RA, LTA, NAMPT, CX3CL1, TNFRSF11B, IL21, TNF, CXCL9, XCL1, IL15, CSF2, IL13, MAFB, CSF1, IL6R, IL1A, CCL11, IL1B, FASLG, AIMP1, CXCR4, CCL26, IL7, TNFSF14, IL5RA, CXCR1, IL20, CCR6, STAT1, TNFSF10, CXCL11, CCR1, IL2RG, CX3CR1, IL9, CCL2, IFNG, CCL1, CCL7, CXCL6, SPP1, CCL5, IL2, CXCR2, OSM, IL2RA, CCL17, IL1RN, IL1R2, CXCL12, BMP2, VEGFA, IL2RB, NFKBIA, CD70, TNFSF11, IL5, TNFSF4, IL15RA, CD40LG, CCL13, CXCL13, IL13RA2, IL10RB, IL3, CCR8, IL16, IL6, IL17A, CCL20, TNFSF13B, IL4, IL17F, CXCL8, IFNA2, IL1R1, CCR4

Column: 9426204.f15.xlsx-B_mml-miR-204-5p-mml-miR-204-5p_Predicted_Target_Genes
Caption: Supplementary Table 6: results of small RNA differential expression analysis between groups without the outlier animal (n = 9)  Click here for additional data file
Genes (570): PCDHGA2, HOXC8, HOOK3, SLC25A21, CAMK1, CASTOR2, SLC17A7, UFD1, SOWAHC, FBXO45, INSM1, STX12, FHL5, PHOX2B, SETBP1, GP5, SMAD6, RSRC2, LRRC8D, AP2A2, RPS6KC1, RASSF5, SMARCA5, EBF2, ADAMTS9, CHST9, SEC31B, TANC2, BICC1, TCF7L1, CPE, DLG1, ROBO1, NIPBL, HOXA3, ADARB2, APPL1, RHOT1, NCEH1, ABRAXAS2, PCDHGB2, TOX3, WIPF2, NOVA1, AKAP1, FJX1, SGIP1, PCDHGA7, ACSL4, FBXO9, DGKG, WDFY3, HAPSTR1, PPTC7, FAM107B, SFMBT2, AGO1, BCAP29, BTBD7, GMPS, SF3B1, ERGIC1, TMTC1, MED14, KLHL13, ZC3H4, MLXIP, ZBTB7A, KCNK5, SPRED1, PCGF3, AP5M1, SOCS7, PRR15L, AP1S1, ATP2B1, IGF2BP3, SGCZ, COX5A, DBH, MARCHF3, CSRNP2, ARHGAP30, SASH1, ARHGEF26, MON2, EZR, TRIM24, MICAL2, SLC4A4, EVX2, MIER3, LGR4, OPCML, SSBP3, SCRT2, KREMEN1, MBTPS2, EPHA7, IRF6, CCNY, NBR1, FAM168B, GAPVD1, UBP1, ANKRD13C, PRKCI, UBA2, XKR7, NR4A2, UBE2R2, DEDD2, FLT3, METAP1, ITPR1, BIRC6, TMEM87B, NCKAP1L, SMIM14, ZFP62, TRPC5, SCML2, SFXN2, GPR50, PCDHGC3, ATXN7L1, BAZ2A, FHIP1B, NKRF, MYO18A, AGPAT4, MAP1B, PCDHGA1, PCDHGA12, KCTD20, NCOA7, SLC39A14, TFAP2A, TTYH1, HGSNAT, IL1RAPL1, CTH, NEUROG2, NYAP2, FOXC1, SRPK2, ELMOD3, ARL5B, TRIM44, CTNNBIP1, TGFBR1, MTMR6, CTDSPL2, SLC37A3, RBM7, NAA40, DLG5, FAM117B, SLC5A1, NRBF2, ZNF699, DNAAF9, TFEC, SEC61A2, IRF2BP2, BIN1, MCC, BHLHE22, CYP27B1, TAOK1, EIF1, ELAPOR2, ZFHX4, UNC5B, LRRC58, TMBIM6, PIP4K2B, PCDHGB4, GUCD1, LRRC40, VAX2, WNK1, GMEB1, CCSER1, TET2, ABHD16B, GABBR2, PCDHGA6, PLAA, DCUN1D3, PRDM6, ROR1, BCL2, HMGA2, ZNRF1, QTMAN, ELAVL4, PREB, ANGPT1, PCDHGA8, SIRT1, PLXNA2, TMEM86A, FGF20, TRIM41, SMOC1, SCO1, KXD1, RORB, DNMBP, BMAL2, ARCN1, PPARGC1A, DNAJB1, ELOVL6, BLOC1S5, ESR1, RNF20, GNAQ, BCL2L2, WEE1, SDHD, PCDHGA10, TBX20, SCOC, ZNF48, CCDC59, JARID2, TNFRSF8, SPOP, DUSP6, AGAP2, TAF5L, SEC24D, CORO1C, CCDC40, PCDHGC5, GTPBP2, ALPL, SIM1, GLCCI1, JRKL, CDH6, LNPEP, ARHGEF33, MYO10, HAUS5, LRRC8C, ZEB1, ARX, CCPG1, ARHGAP29, PHF19, ZNRF3, TMBIM1, ARL8B, CAPRIN1, P4HB, NR3C1, BMPR1A, DCC, ZNF423, PTGIS, DDI2, PCDHGA5, DCAF8, FAM86B1, CAPN14, REEP1, SLC43A1, LRP12, ARAP2, FNIP1, GRIN2B, GAN, MAP3K3, SPCS1, POFUT4, COL5A3, GPM6A, LRP2, PCDHGC4, RUNX1T1, ZNF282, ZNF654, SSRP1, PIK3C2B, DDX18, MAPRE2, THBS2, CHN2, LRRC55, RUBCN, EDEM1, KLF3, MAFG, BARX2, NR3C2, ATF2, MANEAL, LIN28A, SPRY3, IGFBP5, ARHGEF37, NRARP, YWHAZ, HSPH1, TOMM70, SLC43A2, PRXL2C, KANSL2, ANXA11, PCDHGA11, NEK6, JAK2, PPM1K, RRM2, AIP, WWC3, RAB14, FANCB, TPD52, EFNB3, BRPF3, PTPRJ, NOS1AP, SACK1F, PHLPP2, BRD4, MTMR7, RAB22A, TRIM71, KCNA3, SLC35B3, TMEM255A, BZW1, TUB, VAPB, VWA8, PTPRD, NPAS3, UMAD1, ABCA1, KHDRBS3, IP6K3, EXOC6B, NFAT5, ACADL, ARID3B, ZNF521, POMT1, GRHL1, BCL11B, TNRC6B, CAMK2D, SAMD12, TUT4, MEIS1, CDX2, PTGFRN, FBN2, ARHGAP10, DVL3, CASP9, RANBP2, DESI1, TGFBR2, SATB2, PCDHGA9, ERBIN, PPP3R1, EPHB2, TRAM2, PALM2AKAP2, EAF1, NOTCH2, UTP4, DST, GCNT2, ATXN1, NFIA, LRRC8A, MRPL35, DNAL1, SASS6, AGBL4, RREB1, TTC28, KCNC2, DYNC1LI2, MORC4, HSPA13, LCOR, LIPH, SOX14, PTGR3, DNAJB4, ATG7, MBD1, FUBP3, BNIP2, ST7, HMX1, DENR, KHDRBS1, GRAMD1B, CELSR3, HAPLN1, HSPA4L, RRAGC, BCL9L, PCDHGA3, TPRG1L, TMED7-TICAM2, ZNF23, PPP6C, ZNF462, HELZ, DCX, SEPTIN11, PPP1CC, EEF2KMT, MALL, PLEKHG3, TENT5A, TMEM181, PTPRG, TGOLN2, GDNF, MGAT3, DCAF16, UBE2H, ARL5A, DNAJC13, WDFY2, ARL4C, P3H2, FRAS1, NGDN, SLC25A24, SP6, XKR9, DMTF1, PDE4A, BCL9, IPO8, NAV1, PCDHGB6, RNF217, ITGA11, TMEM164, ZCCHC24, POLR2F, MSL2, VWC2, MBNL1, YIPF6, CLCN5, IGSF3, HNRNPA2B1, CRKL, FBXO41, PCDHGB7, ZNF148, LARP4B, G3BP1, ADAMTS5, PCDHGB1, TIGAR, HELLS, PRPF38B, RBM24, FKBP15, DNM2, ISL2, TLR6, CHP1, ZBTB20, XPO4, SOX4, RPRD2, ZNF335, FRS2, AAK1, KLF12, FARP1, P2RX7, TLK1, NXF1, ETV3, UBE2J1, SHC1, TGFBRAP1, SLC38A9, NRP1, RIN3, CAMK1D, SLF2, SORT1, SGPL1, KCND3, PSME1, SMIM13, PCDHGB3, CPLX2, NFATC3, RABGAP1L, SLA2, CLIP4, CSRNP3, GET4, TPPP, SDHAF1, ZBTB21, SYNJ2BP, CHD5, TMEM178B, ARRB1, EFNA5, ETV1, PIGV, MOCS2, GABRB3, MLLT3, DPYSL3, SRP19, LRMDA, CUL4B, SSR3, DYNLL1, GDF7, TICAM2, RERE, HDAC9, RHOBTB1, GATD3, TRPS1, CCDC120, ISM1, RELT, PIK3CB, NMT1, RTKN2, LMOD3, MMGT1, RIMS2, PCYT1B, GGA2, FRMD5, ANKFY1, FAM76A, TG, ARHGAP26, ABL2, GPRC5B, INPP4A, ELAVL3, MYT1L, RAB1A, ZFP36L1, RICTOR, PRR11, NFIC, NABP1, GRAMD4, MIDEAS, CD180, ANKH, PCDHGA4, SNX18

Column: 9426204.f15.xlsx-E_mml-miR-146b-5p-mml-miR-146b-5p_Predicted_Target_Genes
Caption: Supplementary Table 6: results of small RNA differential expression analysis between groups without the outlier animal (n = 9)  Click here for additional data file
Genes (44): PRRC1, FZD1, SAMD8, CRNKL1, HAPSTR1, SART3, KCNK10, KPNA6, USP47, ARHGAP29, SYT13, TTL, TLCD5, BAG1, LRP2, SRSF12, PHOX2B, GPX8, ROBO1, NSD1, MMP16, POU3F2, PRKAA2, GPR75, SIAH2, VPS52, GDNF, TMPRSS12, TRAF6, SETD9, RCAN1, NRAS, CDS1, DUSP16, PRX, RPA3, ATG7, LCOR, TM9SF2, NOVA1, FBXO28, ZNRF3, GINM1, CD80

Column: 9426204.f12.xlsx-A_Biological_Process-Genes
Caption: Supplementary Table 3: sequences of primers used for RT-qPCR  Click here for additional data file
Genes (1073): PIK3C3, LEPROT, NSUN3, PRKAA1, AFF3, PHIP, ATP1B4, SRSF10, PLA2R1, ATF7IP, KIF5B, PLXNA3, PKD2, AGTPBP1, PRMT6, SORD, MAP10, CXADR, PTGER4, DYRK3, BTN2A2, RAB3B, BNIP3L, COL4A3, TNFSF4, VCL, CMPK1, PPIL1, LTBP1, RAB38, ST8SIA2, ALDH7A1, HADHB, CCN1, TEK, HCN4, IFNG, SLC12A1, INPP4A, SGCD, ISCA2, CAMK4, MAPK14, HEBP2, XPO4, DLX1, DNAJC3, RRM2B, ITGAM, CD164, HMGCS2, CCNO, KLF10, MINPP1, RGCC, ALDH5A1, EFEMP1, RREB1, MTAP, ACVR1C, USP16, AKAP11, ARPP19, GRID2, EIF2S3, MME, C1S, OTUD4, SLC22A9, PON2, EIF3M, PIGN, RBM27, CTNND1, PRKD1, DARS1, NNMT, MYEF2, METTL15, FGF10, IL23A, DCTN5, SNX2, YTHDC1, DCUN1D3, ACAP2, AADAC, KANK2, CCL13, LIG4, BMP10, NFS1, CENPF, DUSP2, DPYD, TFAM, SLC25A4, EVC, CD46, SPRY4, TAF1B, GHSR, SLC35D3, METAP1, MSL3, ACBD5, PGAP1, AMER2, MAPK9, STXBP3, PTPN2, UGP2, MTR, PPP1R14B, CPD, GEN1, FTO, UBXN2B, RPS6KA3, SCUBE1, GRB10, TSLP, CECR2, TLR8, NANP, CBL, STK24, PTGFR, CBX5, EXOC8, ADAMTS5, CRCP, DYNLL2, DPP10, ABTB2, SNX25, INPP5A, SORL1, CXCL10, NEDD4L, PIK3C2A, KIF5C, HSD11B1, YME1L1, GLS, VCAN, PMPCB, ADAM17, MEI4, CXCL13, ASF1A, MDC1, ATP1A2, SULF2, SLC6A5, RAP2B, IDI1, HSPA5, INHBA, PSMC4, HAP1, SLMAP, PRDX2, FAP, KCNJ2, ANKLE2, TAOK1, BMP2K, RHOH, ACSM2A, SLC35A3, SLC30A9, TMED2, NOTCH2, NUF2, FGF9, TAF3, PPM1F, BDKRB2, ZBTB1, ATP5MC1, THRB, PDE12, SRP19, AVPR1A, RAB4A, UBE2K, YWHAZ, UBE2N, LTF, CAND1, DNA2, PABPC1, FZD5, BTG1, KPNA4, PKHD1, NRXN1, ALG6, MOGAT3, CXCL6, UBD, KLF11, PRDM8, RAB39A, ASAH1, COBLL1, AIFM1, NAMPT, HPN, PPP2R2B, PHOX2B, DBT, ZFP36, RAP1GDS1, SFPQ, TARBP2, MECP2, ATP2A2, RAD21, BCDIN3D, AHCY, SCO1, CFL2, ADAM12, ANLN, ANGPTL3, GPRASP3, CCR7, SYT2, COX18, AFF2, NRCAM, HBS1L, CHM, RAB10, BARD1, PLSCR1, PLAUR, SEMA3C, KCNK5, IGF2BP1, FCRL3, UBE2G2, AIG1, CHEK1, TTF2, DOCK8, TPPP, SAMD4A, TBK1, SLC25A16, FBLIM1, SLC2A10, TGFBR2, ANKRD17, TFDP1, UGT2B4, C5AR2, MYC, PAXIP1, TSC1, ZFP42, RPA1, TUBB2B, KPNB1, VANGL1, LTBP2, RNF20, STAM, MRPL2, TYW5, YAE1, PHF8, CERS3, FCN2, CHERP, ITGA6, PUS7L, SELPLG, CAMKK2, ARL1, AMIGO2, OR2C3, MEF2A, BICD1, ABCD2, TAPBP, AKAP6, CPEB4, TET1, IRAK3, F2, NSF, UQCC2, INSIG2, MT1A, UBE2H, DMGDH, CMPK2, ORC6, DLL1, CADM1, DNAJC19, SEPSECS, LIN7C, AGBL5, HECW1, UGGT2, ANG, SYVN1, FIGNL1, KHDRBS1, SEC62, RFC1, NECAB1, ASPN, SNX27, TRIM72, CD9, CPSF7, RRAGD, PPARGC1A, SMG1, CATSPER2, NCLN, SYNCRIP, HMGA2, PIK3CG, EPHB1, SPRY1, IFT80, OSM, CXCR4, FGF2, RPP14, ANK3, SMARCE1, CYSLTR1, GRK4, CD109, GPR15, IYD, NLGN2, GCLC, DDX17, SLC1A1, CREBZF, BCLAF1, ING5, RAB23, PAFAH1B1, CRP, ZFP36L2, ITGAV, AKTIP, THOC2, CYP2C8, CYP4F11, TPH1, OSBPL8, MTHFD2, SEC24A, RBL1, FZD3, CBR4, PRKCI, HEPH, B2M, SRSF1, PIWIL2, NLGN1, IRAK4, PLN, RBFOX1, ESR1, ERBB3, NUFIP1, ISL2, FOXL1, CTH, UBASH3B, HTR2C, CYP1B1, RAPGEF2, CD44, HEYL, CAV2, MYO3B, ACVR1, SYAP1, DMXL1, LRCH1, USP13, CRTAP, DLC1, INTS2, SUMO3, DCP2, PHLDB2, RSPO3, CYP26B1, OPTN, VPS13C, MAPKAP1, WDR59, KIF3A, ELF1, OPHN1, SLC2A9, IPO11, HIF1AN, BMP4, CHST6, NUP205, DAZL, FASTKD2, MYOZ3, PPP1R12B, WDR37, FLVCR1, RAB2A, SLC36A2, DONSON, RNF11, VPS29, PIK3CB, FLRT2, GSR, USP44, RHOBTB3, TTBK2, MAOA, SETD7, IFIT1, TYSND1, PXK, TNRC6C, CNEP1R1, CLEC12B, MYO10, TRH, ACO1, UBE3A, KCNB1, SULT1C4, BNIP3, KLHL18, TP63, TNFAIP3, MSH3, JMJD1C, PPCS, GRIA2, GJC1, STIM2, GTF2A2, HSPA2, WDR75, SGIP1, SLC26A7, HS3ST3A1, AKR1C2, CCBE1, PEX19, SSH2, ARFGEF1, SLC39A6, RBBP4, GNAI1, PLA2G12A, AZIN1, PDGFB, KCTD21, TNPO1, NUDT21, SLC13A1, TMEM165, IL5RA, LGSN, GRM1, CLASP2, GSTO2, SLC4A7, CPM, MYOG, LRP6, COX15, ITGB3, ENPP1, MAP3K7, SLC35B3, CMKLR1, SIPA1L1, NOSIP, ATP8A1, SLC38A1, NAB1, CTNNA3, NFIA, AIMP1, EXT2, MCTP1, MTF2, WNK3, TTPA, TPR, ANGPT1, HNRNPK, ATF3, TBX20, STRIP1, MTMR9, PDGFC, C2CD5, CD226, VPS4A, MKKS, SDC2, CNOT7, ATG5, RNF128, RDX, PAX6, CRYZ, TMLHE, RORA, AHR, PM20D2, ADAMTS3, DARS2, SH3RF2, SLC8A1, F2R, PAG1, PREX2, CUL4A, ENTPD5, BBS10, HMGB1, TRPC3, DCC, TAOK3, DEPTOR, SLC31A1, MAPK10, ADSL, PDS5A, MET, FECH, PDHX, ATRX, HNMT, RHCG, GINS1, AKT3, ITM2B, TFRC, FOXB1, RBM8A, TRIM5, EDNRA, OR5T1, AP2B1, CYBB, FABP2, RFFL, METTL14, NUCKS1, SNX4, DGKE, UTP6, SLC30A8, TP53BP2, DUSP19, FRS2, ZNF430, KLHL24, MAFB, CDC50A, RIPK1, NR4A2, LLGL1, DAP, DGKG, STPG1, CDK6, ABHD2, PTPN22, DHX36, RCAN1, KCNJ3, GABRA2, ST8SIA1, GDF11, IL33, RAB27A, DST, ALDH1A3, CRY1, SRRM4, BCL2, MAP3K2, ATG3, TOPBP1, GCG, SLC30A6, HELLS, CLU, PREPL, SENP6, UBL4A, BDH2, KLHL15, SLC20A2, ROCK2, CNTN1, PSPH, TTR, DKK3, PHF23, KDM5A, EPM2AIP1, ROS1, IFNE, PSEN1, FERMT1, CLCN3, CREB1, SPTY2D1, MFN2, PPP3R1, NOX5, DBR1, N4BP1, PAQR3, GRHL2, DNAAF11, ABI2, STEAP2, PAH, SLC7A6, SHC4, DENR, USP25, SRD5A1, SIX1, TGFB2, PIEZO2, UFL1, OSBPL3, NKAP, PTAR1, NEDD1, DCT, DCTN4, SET, NOP58, UBQLN1, MSRB2, FUNDC2, CHAF1B, HPRT1, ARNT2, TFAP2A, NDUFB5, HOMER2, NEK7, HOXA9, XIAP, CALCRL, PHF20, EXTL2, SUCLG2, SF3B3, DHX33, CD40, NCBP2, GNAQ, BLOC1S2, HOXA5, RNF213, CPNE3, APLNR, DSN1, DNM3, SMARCAD1, SLU7, SNAI1, GMPPB, COPS2, KDM1B, NF1, GUCY1A1, HEY1, CCN6, FYCO1, SEMA6A, PPP1CB, POGLUT3, PAQR7, PHLPP1, RUNX1, MIA2, HAVCR2, BMPR1A, P2RX7, LSM11, UPRT, CNOT6, MOAP1, ZNF91, FAM110C, ASAH2B, TICAM2, IWS1, TENM1, CCNT1, ACOX1, ALOX5AP, KAT2B, DOK5, BCL2L11, GLRX, ALDH1A2, TIA1, KCNMB1, EIF2AK2, PRKAA2, SART3, HS6ST2, RTP4, HORMAD1, NPHP3, NEDD9, RPS6KA6, TDG, SEMA5A, STK10, PPIP5K2, IKZF1, CEP120, CHMP2B, ARRDC4, APC, PCSK1, PDHB, H2BC21, MOB1B, PDLIM5, SAMD8, NPL, ANKRD26, SOD2, SLIT3, RHOT1, SIX4, BRCA1, PCYT1B, SEMA3E, RAB5A, PLG, LNPEP, OAZ1, USP8, PCGF5, PID1, PEX5L, RPS6KA5, PURA, TRIM38, PTPRN2, AP3M2, RGS4, RPIA, MAF, CHN1, EEF1A1, SLAIN2, TRMT10C, SLC24A2, RC3H1, TMEM50A, SSH1, ZNF207, DUSP3, CYP2C19, ZNF177, MYO18A, TBC1D30, SARDH, HMBOX1, TJP1, SIK1, PLA2G4D, GNG2, PURB, NT5C2, IL1RAPL1, KIAA0586, PPP1R3B, TOR1AIP2, PGM2L1, KCNC2, STAG2, RCC2, PRDX3, HMGN5, EYA1, PLD1, PDZD11, LGALS8, SH3GLB1, MBD5, SOX11, CHI3L2, DPYSL3, CPEB3, RPL7, MTPN, CTNND2, TMCO1, YAP1, CYP4F12, FUT6, PGK1, FLRT3, ATP2B4, KCNJ10, NSMCE2, PPM1A, DDR1, FNBP1L, VTI1B, ELOVL2, IVNS1ABP, KIF14, TUT4, PDK3, MMGT1, RTF1, MPV17L, HDAC2, IDH1, CYP39A1, SLCO1B3, SUPT4H1, TRIM24, EDN1, SACM1L, GMPS, PTGS2, TRA2B, EOMES, APAF1, FGG, MCU, LINGO2, CEMIP2, CYB5R4, ALDH6A1, BMP5, ZNF675, TRAF6, TOP2A, RRP8, KCNH5, TIMP2, PRKACB, RNF19B, NUP93, CYRIB, MDFIC, SHC3, ALOX15, USP46, CX3CR1, APP, NFAM1, CAMK1D, FGF13, ACTR3, CLDN12, ZYG11B, IAPP, TNKS2, RNF152, ELMOD2, TRERF1, TTLL7, MAN1A2, PTPRZ1, MRPS14, POLK, FDX1, IRF6, ULK2, PPP1R12A, RDH10, OTUD7B, PHLPP2, CRB1, RORB, NR4A1, CILK1, BDNF, PDE3B, RANBP3, MDH1B, UNC13B, ARID5B, WNT2B, CD47, CD36, MYBPC1, SERPINB9, CNKSR3, RAB1A, EPPIN, GRIN2A, INSR, RAE1, ERP44, YBX3, SLC25A26, EPHX2, ANKH, AICDA, AWAT2, IMPACT, SERPINB10, PROX1, RCL1, WIPF1, PRCP, PRKAR1A, DOP1A, DCUN1D5, GSTK1, TRAPPC3L, MAN2B2, AQP2, CHRM3, AGL, PAIP2B, SCARB2, RFK, CNTF, SOX6, CCNT2, GTF2A1, GAD1, TRDN, DCTN2, TUBGCP4, CSTF2, MSR1, NCOA1, SEMA4A, PSMD10, TAF1D, ARHGEF12, PNRC2, SH3BP5, NIPBL, DYNC2LI1, HIF1A, DSTYK, KLK3, KMT2A, ABCB11, FER, SPCS2, CACNG8, URM1, KERA, DOCK5, CCDC71L, CALM3, SHISA9, TNNI1, FLNB, HAS2, SMU1, TTC21B, DICER1, NADK2, LLPH, GABRB3, PPIA, NAA50, AKAP13, SURF6, RYK, IRF4, FOLH1, YY1, GRIN2B, MAP3K1, GFM1, STARD3NL, SFMBT1, FGF12, SNX18, MAPK1, POLR2D, ST6GAL1, CLIC5, CDS1, PLAAT3, TRIM37, NCKAP5L, NFIB, SMAD2, DAGLA, NUS1, ITGB1, CRHBP, TBC1D8B, TRPS1, PEX13, ABCA5, ZNF304, ERLIN1, PIAS1, AGTR2, RGS2, LMAN1, NDUFAB1, MT-ATP6, KAT6A, PIKFYVE, ATE1, NRAS, SAMD9L, USP15, TENT4B, COA4, FKRP, TSNAX, VTA1, TWIST1, AGO3, ENTPD1, VCAM1, GLI3, PRKG1, ZDHHC20, TLR6, SFRP2, WDR48, INPP1, MPV17L2, GAB1, TPD52, STXBP5, S1PR1, SLC5A7, MMS22L, SETD2, UBE2D1, ABCB1, SLC41A1, STAMBP, FOXP1, SIRT5, AMACR, GNL3L, FAS, CACNB2, LIMA1, ARPC2, GALNT7

Column: 9426204.f12.xlsx-A_Biological_Process-Unnamed_5
Caption: Supplementary Table 3: sequences of primers used for RT-qPCR  Click here for additional data file
Genes (1236): SRD5A1, EFEMP1, RAD9B, PPIA, TUBGCP4, TET3, RDH10, GNAI3, TICAM2, DSEL, RHOH, TAS2R13, TLR6, HS3ST3A1, SNAI1, SLC25A12, EDNRA, FOXP1, TSLP, KCNH5, HMGA2, SLC35A3, ZC3H11A, NKAIN3, OR5T1, FYCO1, RNF19B, SULT1C4, ZNF207, FOXO3, PDK3, RAB3GAP2, SOCS4, MED13, UBR1, NUFIP1, ZNF830, FER, PDE5A, UBASH3B, CXCL6, SART3, ACER3, PGAP1, GABRA1, RRM2B, GPR65, LY6K, G3BP2, ATP2A2, DUSP3, FGF2, PPP1R14B, AHCTF1, S1PR1, MRPL17, UBE2R2, PIKFYVE, CLASP2, IFNG, APLNR, HPN, IDI1, CNST, PTBP3, STRIP1, RFK, MEF2A, TRIM72, TTC28, WDR75, IL7R, ACOX1, SIX1, HAVCR2, POLR3A, PARD6G, KANK2, GOSR1, HIPK1, AGBL5, PEX5L, YES1, PTGS1, BMPR1A, COL5A2, CHEK1, B2M, RCAN3, NRARP, RAB5A, MGLL, RPS24, TRPC4, MYO9A, WDR35, NKAP, GRIA2, MSH3, SYAP1, SMG1, NSF, CTNNA3, IRF6, MTSS1, ZNF304, SLC5A7, L2HGDH, IPCEF1, ATP6V1C1, TRIM37, NUP93, SLC41A1, RORB, MMGT1, HIF1A, AKTIP, LTBP1, PRKCI, CD164, CD36, MET, COX11, ALDH5A1, AASDHPPT, PIAS1, KERA, SRGAP2, PRKAA2, SRP19, STAG2, TRDN, SLITRK1, AWAT2, KIF5C, ZNF141, CCBE1, COL11A1, TNIK, IFNE, COLEC10, ASH2L, SENP1, CHRM3, WARS2, ZFP36, ANK3, COX15, PGK1, AGTR2, ASB4, TMBIM4, FBN1, CLIC5, SH3GLB1, MYO3B, RABGAP1L, UGP2, UBE3A, PLXNA3, ERLIN2, LINGO2, USP8, SLC25A4, FAP, ZFP36L2, PTGFR, BAMBI, CLU, FGG, ELOVL2, UBA5, ABCD2, GRHL2, ANO6, NAIF1, PTGER4, CRHBP, CNOT6, LSM11, SLC1A1, IFT74, GALNT7, IYD, MYEF2, URM1, SNX4, ERLIN1, UBE2K, PTPN2, ORMDL2, TRMT5, RPAP2, EPHA6, LGALS8, PRDM10, HMGCS2, SEMA3C, SLCO1B3, NOTCH2, NFATC2, CD93, UBXN2B, PHF23, DCTN2, MPV17L, MSR1, CALCRL, PNRC2, PAH, ST6GAL1, HLA-A, METTL14, POLK, PEX19, AMACR, PLAAT3, SEC24A, MTMR9, HEY1, SLC38A1, TNNI1, DYNC2LI1, CDC50A, CD46, KLK3, DSN1, CLDN1, CRTAP, TRAF6, AQP2, EPHX2, PEAK1, PIGN, TSC1, F2R, RAB10, TOPBP1, EIF2S3, ESCO1, DLC1, TRPS1, RGS5, RNMT, PHF8, C2CD5, ACTN1, CHAF1B, SYT2, NAPEPLD, VPS4A, LDLRAD4, S1PR2, ITGB8, PHLDB2, UBD, SLC13A1, AGBL4, OSM, SIX4, HLA-DQB1, SMARCAD1, AGTPBP1, TXNDC12, GNG2, BMP4, SEMA4A, MAFB, FCN2, CCDC125, LMAN1, GNAI1, UGGT2, TBK1, DDX17, GALNT1, UCHL5, PGM2L1, PIGP, GCNT2, PFN2, ACVR1C, MAN2A1, EEF1A1, ATP1B4, KPNB1, MCFD2, PTPN22, INTS7, NADK2, ACBD5, CBL, EIF2AK2, TENT4B, CRPPA, LRCH1, SLC36A2, KIF14, EXTL2, LIG4, MRTFB, HDAC8, EPHB1, PLA2G12A, TMX3, JMJD1C, MAP3K1, MCM9, RND2, POLR2D, CCNT1, DSTN, RPL37A, RPA1, CAV2, ANGPTL3, SELPLG, NOP58, CRCP, ITGAV, TIMM17A, CAND1, ATRX, NEK10, PDE12, DNAAF11, GAPVD1, MTPN, EOMES, ABCG2, ADO, HECW1, DLG2, SNX25, NUCKS1, ALOX5AP, TENT2, MTDH, PLAUR, BNIP2, PLG, FBLIM1, HCN4, LLGL1, PTPRN2, BMPER, HS6ST2, SOX11, RNF111, KDM5B, GNAQ, NUP35, EHD4, VPS29, OXCT1, USP16, PDZD11, MBNL2, PUM2, CTRC, PLSCR1, KDM1B, ST8SIA1, UNC13B, SYNCRIP, EID2, DUSP2, PCGF5, APP, GTF2A2, ZDHHC5, FLRT2, RASA4, SLC15A2, CBX5, NT5C2, NCKAP5L, LRPPRC, MAPK9, EMP1, IL23A, CNNM2, OMA1, ANKRD17, PDGFB, RAB27A, DARS1, PPP1CC, PIK3CG, TRIP12, ATE1, APPL1, HAS2, BCLAF1, HAP1, DNAL1, ADAMTS3, RTP4, PROX1, PHACTR4, SPRY1, KIAA1586, SNX27, KHDRBS1, SLAIN2, GMFB, INSR, NUS1, MTR, SET, METTL15, SOSTDC1, CHML, CD226, SDC2, PIK3CB, AIFM1, TRPC1, PITPNC1, PPP1R12A, YBX3, MEIS1, CYSLTR2, SPATA6, HSPA4L, AP1AR, CREB1, TIRAP, MRPS25, TMEM106B, CAPN2, NMUR2, NSUN3, SCO1, HPRT1, FZD3, TIA1, POLR3F, SRSF10, GRIN2B, RNF128, PURA, ANAPC1, MYBPC1, RNF11, SF3B3, VCAM1, YME1L1, SARDH, DST, AGMO, CD177, STAMBP, ASXL2, GNAS, RHCG, ATP1A2, GNL3L, SCUBE1, CYP26B1, ST3GAL6, WDHD1, PPCS, HMGB1, KIF5B, VTA1, HNRNPR, TAOK1, BRAP, SLC5A3, IRAK3, CTNND2, TENM1, LMAN2L, RC3H1, DCC, PRKACB, LEPROTL1, HNRNPK, CTH, CPE, KCNB1, STX2, SMARCC1, MDC1, GCLM, CLSTN2, MME, NCOA2, SSH2, ALG6, SLC11A2, HSPA5, OTUD4, GRID2, ARPC2, NUF2, SLC12A1, ANG, ZDHHC21, CCL4L1, NDUFB5, ELMOD2, KAT6A, NAMPT, ESR1, DCTN5, TRPM7, SLC26A7, MLLT3, ATP8A1, CSTF2, RAB6A, NLGN2, DCUN1D3, FOXL1, CFL2, KRIT1, ANKLE2, SMYD1, INSL5, PCGF3, RBBP4, CPSF7, CERS3, LIN7A, MTHFD2L, HOMER2, CALM3, STX7, IAPP, GTF2H5, NSMCE2, IGF2BP2, VCL, RNF20, PAXIP1, SMAD2, CTBS, SUCLG2, PRMT2, UGT2B4, WASF2, TEK, PXK, DPYD, BDP1, SCAF11, CYP4F12, MON2, APC, PRKAR1A, XPO4, NEK7, STON1, LTF, CMPK2, BICD2, PMPCB, RAB38, CHSY3, SYNPO2, CYP2U1, SPPL2A, RUNX2, FOXO1, COX6B1, LRP6, TSHZ3, KDM5A, ATP2B4, NF1, PRDX2, NR4A1, FLRT3, MIA2, BNIP3, ITGB3, PBLD, CD2AP, SLC30A6, CCNB2, MAN2B2, EPPIN, SULF2, CLPB, PAX6, MAN1A2, OPTN, SPRY3, BCL2, GCG, WIPF2, IDE, RAB4A, MDFIC, AAK1, TBC1D5, AKR1C4, LPIN1, TIMP2, GRB10, BICD1, ZYG11B, DPYSL3, CHST6, COLGALT1, TGFB2, TFCP2, ZSWIM6, IRF4, ELOVL6, FGF13, ACVR2A, ASCC3, MAPK14, TRIM35, MADCAM1, HIF1AN, DGKE, UBQLN1, AICDA, SLC2A13, UGGT1, ENPP1, CDK6, NUDT21, FERMT1, ACSL5, FLVCR1, TMEM117, CD40, MYCBP, ADAM17, GINS4, SLIT3, CADM2, CNOT7, TPR, TUBB2B, DLL1, ACO1, SAMD8, TAOK3, CECR2, DROSHA, THBS4, AADAC, SIRT5, GNS, TFDP1, ALDH1A3, EGFR, STK24, GRIN2A, CTSS, SNRPD1, ABHD2, RANBP6, GEN1, PAFAH1B1, NFIB, C5AR1, TLR3, CNEP1R1, SRSF1, NPY1R, SGCD, CCNT2, WNK3, DNAJB9, YAP1, ENOSF1, AKT3, SGMS2, CD109, RAP1GDS1, RDX, PTRH2, TRIM5, AUH, INPP1, RBM20, KLF10, TNRC6C, PEX13, USP25, ZKSCAN3, INPP4B, RTKN2, WNT16, PTCHD3, UBE2A, SLC24A2, ADSL, LOXL2, PIAS2, PRKG1, NCOA1, ALKBH1, DUSP18, GATC, USP6, CACYBP, FABP7, BHMT2, CCL20, NUDT4, BIRC2, CD58, ING5, RFC1, RPS6KA5, GPCPD1, KLHL9, ZNF609, PABPC1, FOLH1, HDAC2, KATNAL1, TYSND1, AVPR1A, MAK16, ASAH1, USP31, MPV17L2, GHSR, FAM13B, ETV1, ZNF385D, DHX36, FPR2, ROS1, SLMAP, USP44, RORA, HHIP, HSP90B1, PER3, COPS2, CYB5R4, ATIC, SETD2, PAICS, CPEB2, PHLPP2, TNFAIP3, XPR1, APAF1, UBE2E2, KCNJ3, CACNG8, RUNX1, CTSO, H2BC21, NOX1, IWS1, MT1A, PLN, IGF2BP1, TMEM33, CEMIP2, RAD21, UQCC2, PRND, GLRX2, TRMT10C, UQCC1, PPP3R1, TYW5, CCR7, HP1BP3, TRMT9B, MFN2, RHOBTB3, EPG5, CSNK1G3, TBX20, PREPL, SEPHS1, UBA6, SOD2, BDNF, IFNW1, TSHR, AP2B1, ABCB1, BDH2, SLC2A3, NCBP2, GPM6B, GABRB3, ATF3, OSBPL8, NOSIP, SLC26A9, LRR1, MBIP, SLC39A14, CORO1C, AKAP13, CD9, TLR8, PID1, ATOH8, AASS, PVR, DYRK3, CXADR, SLC30A9, ZBTB1, SYVN1, ANP32E, PON2, AGO3, ZNF91, SLC36A4, SPCS2, TBC1D8B, CHMP2B, MOAP1, HEBP2, DISC1, RSPO3, AMER2, MTHFD2, KPNA4, UBE2D1, CDKL2, DNA2, TRIM27, STAM, HAUS3, IL33, KIAA0586, RAB1A, SFPQ, RAB3B, KIF3A, BRD1, CAMK4, TYRP1, PRDM5, CLEC12B, ALG10B, FANCM, CALM1, REL, KAT2B, TTBK2, ZNF326, CDH11, REEP3, BNIP3L, SYT16, BCL2L11, PRSS16, IKZF1, CEP120, ITGB1, RIPK1, TBCK, ZMYM2, PEX3, GGACT, CYP1B1, PDE3B, RGS2, ASCC1, BMP5, IFIT5, NEBL, WDR48, RAB11FIP2, RHOT1, ITLN1, TOP2A, SHC3, C1S, GSR, POU3F3, DNAJC13, SSH1, DNAJC10, NAB1, RYK, F2, TRIM11, ZNF488, HLA-DPB1, TNKS2, YTHDC1, ATP5F1A, CIMAP3, MAML2, RAPGEF2, IPO7, DEPTOR, DIAPH2, PAG1, CBR4, TNPO1, RNF213, GLI3, PSEN1, NRXN1, MAOA, PDZD8, PCSK1, KCNJ2, OIP5, WNT2B, VPS13C, PARM1, NEDD4L, PHOX2B, MED6, RBM8A, TAF3, SCARB2, USP15, CYP4F11, HMGN5, RPL3L, ATP8B3, EPHB3, SMCR8, CDO1, ANGPT1, CENPF, MAPK1, TRH, ENTPD5, ASPN, CHI3L2, SLC35B4, RNF144A, TGFBR2, NAA50, GLRX, IMPACT, PEX2, FUT9, MEX3B, MCTP1, CD44, AIDA, FNBP1L, PRLR, TRIM38, SS18L1, ITGAM, ASAH2, TMEM135, MAP3K2, ERBB3, CCN1, OTUD7B, BIRC5, CPEB3, CRIPTO, TSC22D3, TFAP2A, ACSM2A, PTGS2, PDGFC, TUT4, PPWD1, RPL35A, CACNB2, CPM, ITM2B, ASF1A, ALDH1A2, RGCC, FZD5, SMYD2, LTBP2, UBE2G2, AHR, ORMDL1, ABCA10, MKKS, PPARGC1A, NUP205, CCDC71L, HS2ST1, METAP1, NR5A2, CNTN1, CXCR4, NDUFAB1, PRKAA1, EXOC3, SPIRE1, PSMG1, CCL13, FDX1, BRCA1, GSTK1, SLC30A8, TFPI, PDP2, TAF1D, MTX2, PLEKHH2, COL4A1, AKR1C2, TRIM44, TRIM24, TRAPPC3L, SLC8A1, TMEM50A, DDR1, OPHN1, SORD, PSMD10, SERPINB9, PKD2, ZIC1, ACVR1, MSRB2, PRKD1, ZNF35, ROCK2, MSTO1, SFRP2, LRRC4, SH3BP5, SORL1, UTP6, RAB23, TRPC3, CHM, UPRT, PPP6R3, AGR2, MYO18A, CADM1, ALOX15, NPAP1, GTF2F2, AGGF1, RTF1, SLC25A26, TDG, DLX1, NPHP3, MYOZ2, GLS, DOCK8, TENT4A, DDX19B, RBL1, GJA1, PRDX3, SRSF12, C5AR2, NRCAM, SIN3B, CDC5L, TNFSF4, SKIC3, GABRB2, PPP1R3C, SUMO3, FCRL3, DAP, DICER1, RFFL, WIPI2, DAGLA, PPM1A, SIPA1L1, PRCP, NOX5, COX20, DUOX2, PLA2G4D, POC1B, NMRK1, LIG3, MBD5, KCNMB2, SP1, GCLC, SPRY4, BLOC1S2, AKAP6, FGF10, TWIST1, RBBP8, ABCA5, PAQR3, PHLPP1, COX18, NEXN, TFRC, CNKSR3, NLGN1, MECP2, TRERF1, PPP4R2, SESTD1, PTPRZ1, ABI2, TARDBP, ALG13, PIK3C3, MYC, RRAGD, GMPS, PLA2G2D, SOX6, SLCO1A2, CLCN3, AGO1, KCNK12, SGIP1, EYA4, EXOC8, MYL1, CRY1, KCNJ10, COBL, GAD1, CD180, UNC13C, GDF11, ULK1, KMT2A, DKK3, NFAM1, IDS, PHF20, SLC9A4, MFF, RANBP3, GPRASP3, KLF11, GABPA, ANLN, CERS4, MRPL2, EIF3F, SHANK2, TTR, ARPP19, HEPH, ZNF675, HEYL, RAB33B, MRPS14, RAP2B, NFYA, FAIM2, CXCL10, BTN2A2, RPE, CNTF, SH3GL2, ORC6, BMP10, SLC2A10, BTG1, GSTO2, SIK1, INHBA, SLC35B3, XIAP, GDF5, HNRNPA1, HECTD4, RCC2, DYNLL2, DENR, IFIT1, TFAM, CCSAP, ATG5, SEMA6A, HBS1L, MAPKAP1, ASAP2, DAND5, TARBP2, ATG3, CXCL13, ISCA2, UBE2N, HMSD, TAF1B, EDN1, PCYT1A, SETD7, AK4, KCTD11, CREBZF, WIPF1, PHKG2, ROBO1, PKIA, STS, CPSF6, CATSPER2, GAB1, FABP2, DDHD1, MYD88, PSMC4, GRIN3A, NPL, TRAM1, FAS, BAG4, KCTD21, NUDT3, NFS1, MCU, LGSN, SERP1, ETF1, ST8SIA2, CAMK1D, IRF8, FKTN, NIPBL, HTR2C, WDR37, SPHKAP, EYA1, CMKLR1, HSBP1, RAB39A, RAE1, MEI4
